Paper: PMC4203668
Source: Rummagene, which extracts columns of genes from supplementary tables. Genes are given as human symbols even where the study used another organism, and not in the table's order.

Column: mmc6.csv--human_Gene_SYMBOL
Caption: Unique gene symbols were used to calculate overall numbers of genes significantly differentially expressed (**Table 9**)  Table 9List of significantly differentially expressed genes in both human and rat
Genes (1502): AASS, ABCA2, ABCB9, ABCC3, ABCC5, ABCD3, ABHD2, ABHD3, ABHD6, ABLIM1, ABLIM3, ABTB1, ACAD11, ACKR3, ACOT1, ACOT7, ACOX1, ACOX3, ACP1, ACSL3, ACTR1A, ACY1, ADAM15, ADD1, ADGRL1, ADK, ADM, ADNP2, ADORA2A, ADORA2B, ADPRH, ADRB2, AEN, AFF4, AGL, AGPAT2, AGR2, AGRN, AHNAK, AIF1, AIG1, AJUBA, AK3, AKAP10, AKAP14, AKIP1, AKIRIN2, AKR1A1, AKR7A2, AKT1, AKTIP, ALAD, ALDH1A1, ALDH5A1, ALDH7A1, ALG2, ALG8, ALG9, ALOX5, ALOX5AP, ALOXE3, ALS2, AMACR, AMD1, ANAPC4, ANGPTL2, ANGPTL4, ANKRD29, ANKRD9, ANO10, ANXA1, ANXA4, ANXA5, ANXA8L1, AP2A1, AP2A2, AP2M1, AP2S1, AP3M2, AP3S1, AP4B1, APBB3, APH1A, APH1B, APOBEC3B, AQP4, ARC, ARF3, ARG2, ARHGAP1, ARHGEF19, ARL2, ARL3, ARL4A, ARPC4, ARPC5, ARV1, AS3MT, ASAH1, ASB1, ASCC1, ASTE1, ATF3, ATF4, ATF5, ATF6B, ATG3, ATOH8, ATP13A4, ATP1B3, ATP23, ATP2A2, ATP2C1, ATP6AP1, ATP6V0E2, ATP6V1C1, ATRAID, ATRN, ATRNL1, ATXN10, AVPI1, B3GALT4, B9D1, BACE2, BAD, BAG3, BAK1, BAMBI, BATF, BATF3, BBS7, BCAM, BCAR3, BCCIP, BCL6, BCL7C, BDH2, BEX3, BGN, BIRC3, BLOC1S1, BLOC1S5, BLZF1, BMF, BMP1, BMP2, BMS1, BOD1, BOK, BPHL, BPIFA1, BRD2, BRD7, BRMS1L, BSG, BTBD7, BTG1, BTG2, BTRC, BUB1, BZW2, C11orf96, C18orf32, C1QB, C1QC, C1orf115, C1orf198, C2CD4B, C4BPB, C5, C5orf24, C9orf72, CA13, CA2, CA8, CACFD1, CACNB3, CADM1, CALCOCO1, CALD1, CALM1, CALM3, CAMK1, CAPNS1, CAPZB, CARHSP1, CASP2, CASP6, CAV2, CCDC127, CCDC191, CCDC25, CCDC85B, CCL20, CCL3, CCN2, CCNDBP1, CCNL1, CCPG1, CCRL2, CD151, CD276, CD36, CD44, CD48, CD53, CD68, CD69, CD83, CDC16, CDC50A, CDIPT, CDK16, CDK7, CDKN1A, CDKN2AIP, CDKN2B, CDR2, CEBPB, CEP15, CERK, CERS2, CETN2, CFAP119, CFAP126, CFAP298, CFAP36, CFAP418, CFD, CFI, CFL2, CFLAR, CGGBP1, CHAC1, CHD8, CHIC2, CHLSN, CHMP6, CHORDC1, CIAPIN1, CIBAR1, CIMAP1B, CISH, CITED2, CLCN7, CLDN4, CLDN5, CLDN8, CLDND1, CLEC4E, CLIC5, CLIP1, CLK1, CLSTN1, CMAS, CMTM3, CMTR1, CNKSR3, CNOT9, COA4, COBL, COL1A1, COL1A2, COL4A1, COL4A2, COL4A5, COMMD3, COMMD4, COMMD5, COMMD7, COMMD8, COQ10B, COQ6, COQ9, CORO1B, COXFA4L3, CPAP, CPB2, CPNE3, CPOX, CRACDL, CRACR2B, CRB3, CREB3L2, CREBZF, CRELD1, CRIP2, CRLF1, CROT, CRTAP, CSE1L, CSF1, CSF2, CSNK1G2, CTBS, CTH, CTNNAL1, CTPS1, CTSB, CTSD, CTSE, CTSH, CTSL, CTSS, CUL4A, CUX1, CWC27, CXCL1, CXCL17, CXCL2, CXCL6, CXXC5, CYB561A3, CYB5D2, CYB5R1, CYB5R2, CYB5R3, CYBA, CYP2F1, CYP3A7, CYP4B1, CYP4V2, CYTIP, DACT2, DAG1, DAPK1, DAPP1, DBI, DBN1, DCAKD, DCDC2, DCLK1, DCP1A, DCTN1, DCTN2, DCTN3, DCUN1D3, DDAH2, DDB1, DDIT3, DDX18, DDX21, DDX31, DDX39A, DEAF1, DENND10, DEPP1, DESI1, DGKA, DGLUCY, DHRS7B, DIMT1, DKK3, DLG3, DLL4, DMBT1, DMTF1, DNAI7, DNAJA1, DNAJB11, DNAJB5, DNAJB9, DNAJC15, DNAJC18, DNAJC21, DNAL4, DNASE1L1, DNASE2, DNMT3B, DNPEP, DNPH1, DOK4, DOLK, DONSON, DOP1B, DPH2, DPP3, DPP8, DPY19L1, DPYSL3, DRG1, DST, DTNB, DTWD1, DTX2, DUOX1, DUSP1, DUSP14, DUSP18, DUSP22, DUSP5, DYNC1I2, DYNC1LI2, DYNC2I1, DYNC2I2, DYNLRB1, DYNLRB2, DYNLT2B, EAPP, ECE1, ECEL1, ECHDC2, ECI2, EDN1, EEF1AKMT1, EEF1B2, EFEMP1, EFNA4, EGFL6, EGR1, EGR2, EHD2, EI24, EIF1, EIF2AK3, EIF2B5, EIF3J, EIF4G3, EIF5, ELF3, ELL, ELL3, ELP6, EMC10, EMC3, EMC9, EMP2, EMP3, ENKD1, ENPP5, ENTPD3, ENTREP1, EPAS1, EPHA2, EPN3, EPSTI1, ERICH1, ERMP1, ERRFI1, ETFDH, ETS1, ETS2, EVL, EVPL, EWSR1, EXO5, EXOC7, EXOSC3, EXTL2, F2R, F3, FAIM, FAM117B, FAM120B, FAM149B1, FAM20C, FAM216A, FAM32A, FAM3A, FAM3B, FAM89B, FAM8A1, FARP1, FAS, FBLN2, FBXL5, FBXO22, FBXO30, FBXO32, FCGRT, FCSK, FECH, FERMT3, FERRY3, FGFBP1, FGFRL1, FGL1, FHDC1, FHL3, FHOD1, FIG4, FILIP1, FIRRM, FJX1, FKBP3, FKBP7, FKBP9, FKTN, FLII, FMO4, FN1, FNTA, FOCAD, FOS, FOSB, FSTL1, FSTL3, FUCA1, FUNDC1, FXYD5, FZD1, FZD5, G0S2, G3BP1, G6PD, GAA, GABPB1, GADD45A, GADD45B, GALC, GALK1, GALM, GALNT10, GALNT11, GALNT18, GALNT3, GAMT, GART, GASK1B, GCA, GCH1, GCLM, GCNT2, GDPD5, GDPGP1, GET1, GFPT1, GFRA3, GGPS1, GINM1, GIPC1, GJB2, GLB1, GLRX3, GLT8D1, GLUD1, GMNN, GNAI2, GNB5, GNG10, GNPTAB, GNS, GPAM, GPATCH4, GPC4, GPN3, GPNMB, GPX3, GPX4, GPX8, GRAMD2A, GRK5, GRN, GRPEL1, GSN, GSPT1, GSTA4, GSTM2, GSTT1, GTF2B, GTF2H5, GTF2I, GUSB, H2AX, H2AZ1, H2BC12, H2BC5, H3-3A, HABP4, HACD4, HACL2, HADH, HAMP, HAT1, HAVCR2, HBEGF, HCFC2, HDAC1, HDAC11, HEATR5A, HEATR6, HEPH, HERC1, HERPUD1, HEXA, HGD, HIBCH, HIP1, HLA-DMB, HMCES, HMGA1, HMGB2, HMOX1, HOMER3, HPN, HPS1, HPS3, HPS6, HSBP1, HSCB, HSD3B7, HSPA5, HSPA9, HSPB8, HTRA1, HYAL2, ICAM1, ID3, IDH2, IDI1, IER2, IER5, IFRD2, IFT22, IFT27, IFT43, IFT56, IFT81, IFTAP, IGFBP2, IL10, IL10RB, IL17RB, IL17RE, IL1A, IL1B, IL1RN, IL23A, IL24, IL33R, IL6, ILK, IMPA2, IMPDH2, ING4, INTS11, IRAK1BP1, IRAK2, IRF1, IRS2, ISG20, ITFG1, ITGA1, ITGA3, ITGAV, ITGB1, ITGB1BP1, ITGB6, ITM2B, ITPKC, ITPRID2, IVNS1ABP, JADE1, JAM3, JOSD2, JPT1, JUN, JUP, KANSL1L, KBTBD4, KCNK1, KCNS3, KCTD14, KCTD18, KCTD21, KDELR3, KDF1, KDM5B, KDM6B, KEAP1, KGD4, KIAA1143, KIF3C, KIFAP3, KIFBP, KLF2, KLF4, KLF5, KLF6, KLHDC8B, KLHL2, KLHL20, KLHL22, KLHL29, KLHL42, KLHL7, KLK6, KRCC1, KRT23, KRT7, KRT8, KYNU, LACTB2, LAMA5, LAMB1, LAMB2, LAMC1, LAMP1, LAMP2, LAMTOR1, LANCL1, LAPTM4A, LAPTM4B, LARGE1, LCMT1, LCN2, LCP1, LDLR, LEPROT, LEPROTL1, LGALS1, LGALS3BP, LHPP, LIMK2, LIMS1, LIPE, LMBRD1, LMBRD2, LMCD1, LMF2, LMNB2, LNPK, LONP2, LONRF1, LOX, LOXL1, LPIN2, LRP10, LRPAP1, LRRC1, LRRC23, LRRC40, LRRC49, LRRFIP2, LTBP2, LTBP3, LURAP1L, LUZP1, LY6E, LYPLA2, LZTR1, MACROH2A1, MAFF, MAFG, MAN1A2, MANBA, MAP1B, MAP2K3, MAP3K14, MAP3K6, MAP3K7, MAP3K8, MAP6, MAPK6, MAPK8, MARVELD3, MBNL1, MCL1, MCMDC2, MCOLN1, MCRIP1, MCUR1, ME1, MECOM, MED11, MED23, MED30, MED8, MEGF6, METTL25, MEX3B, MFGE8, MFSD1, MFSD2A, MGAT4B, MGST1, MGST2, MICU1, MID1IP1, MINDY3, MIS12, MLLT6, MMP11, MMP23B, MMP28, MMP7, MOCS2, MORN4, MPDZ, MPPE1, MPRIP, MPZL1, MRPL19, MRPL3, MRPL32, MRPL36, MRPL48, MRPL53, MRPS17, MRPS24, MRPS30, MRTO4, MS4A7, MSR1, MST1, MTCH2, MTFR1L, MTHFD1L, MTPAP, MTPN, MTUS1, MUC1, MVB12A, MXD1, MXD4, MXRA8, MYADM, MYC, MYD88, MYDGF, MYH10, MYH14, MYL9, MYO1B, N4BP2L1, NAA50, NABP1, NAGA, NAGK, NAMPT, NAT1, NBEAL2, NCDN, NCKIPSD, NCOR2, NCSTN, NDFIP1, NDN, NDST1, NDUFB11, NDUFB3, NDUFB5, NDUFB7, NDUFS8, NECTIN3, NEDD9, NEURL3, NFIA, NFIX, NFKB2, NFKBIA, NFKBIB, NFKBIZ, NFU1, NGLY1, NHSL3, NIP7, NIPSNAP3A, NISCH, NLRP3, NOCT, NOL8, NOLC1, NOP58, NOX4, NPEPL1, NPHP1, NPPB, NR4A2, NREP, NRG1, NSF, NSUN5, NT5C3A, NT5E, NTN1, NUCB1, NUCKS1, NUCLEOLIN, NUDT16L1, NUDT18, NUDT7, NUP35, NUP54, NUP98, NUPR1, NXN, OCRL, ODC1, OGFRL1, OLFML2A, OLR1, ORMDL2, ORMDL3, OSBPL8, OSER1, OSGIN1, OTULINL, OXNAD1, P2RY2, P3H1, P3H4, P4HA2, PACSIN3, PAICS, PALMD, PAMR1, PANK1, PAPPA, PAQR4, PARVA, PAXX, PBXIP1, PC, PCGF1, PCGF6, PCP4, PCTP, PCYOX1, PDCD5, PDE4B, PDE4D, PDE6D, PDGFA, PDK3, PDLIM1, PDLIM3, PDLIM7, PDPN, PEBP1, PECR, PELI1, PELO, PEMT, PEPD, PERP, PEX11A, PEX11B, PFN2, PGAP2, PGAP6, PGCKA1, PGD, PGM2, PGPEP1, PHF1, PHF5A, PHGDH, PHLDA2, PHTF1, PIAS2, PIAS3, PICK1, PIGR, PIGS, PIGT, PIGX, PIK3IP1, PIM1, PIM3, PIP4P2, PIP5K1B, PITHD1, PITPNB, PITPNM1, PKIG, PLA2G15, PLAGL1, PLBD2, PLCD1, PLCE1, PLCH2, PLD3, PLEK, PLEKHA1, PLEKHB1, PLEKHF1, PLEKHG2, PLEKHH3, PLEKHM1, PLIN2, PLOD1, PLOD2, PLPP2, PLSCR1, PLSCR3, PLTP, PLXDC2, PLXNB1, PLXNB2, PMAIP1, PMEPA1, PNKP, PNP, PNPLA6, PNPT1, PODXL, PODXL2, POFUT2, POLG2, POLR2G, POLR3C, PON2, PON3, POU2AF3, PPDPF, PPFIBP1, PPFIBP2, PPIC, PPP1R10, PPP1R15A, PPP1R16A, PPP1R3B, PPP1R7, PPP2CA, PPP2R2A, PPP3CA, PPRC1, PPT1, PQBP1, PRDX2, PRDX5, PRKAG2, PRMT1, PRMT2, PRMT3, PRMT9, PRNP, PROS1, PRPF4, PRPSAP1, PRPSAP2, PRSS35, PRXL2A, PSKH1, PSMA5, PSMC4, PSMD6, PSME2, PSME4, PSMG1, PTDSS2, PTGER4, PTPN13, PTPN2, PTPN4, PTPRE, PTPRF, PTPRM, PUM3, PXMP2, PYCARD, PYROXD2, QSOX1, RAB11FIP3, RAB15, RAB27A, RAB34, RAB3IP, RAB4A, RAB5B, RAB9A, RABAC1, RABIF, RABL6, RAC1, RAD51, RAE1, RAI14, RANBP6, RAP1GAP, RARB, RASGRP3, RASL11B, RASSF5, RBM39, RBMS1, RBMS2, RBP1, RBX1, RCBTB1, RCN1, RDH10, RDX, RELA, RERG, REXO1, RFC1, RGS2, RHBDF1, RHNO1, RHOC, RIDA, RILPL1, RIMKLB, RING1, RNASE1, RND2, RNF114, ROCK1, RORA, RPA3, RPAIN, RPF2, RPIA, RPL10A, RPL21, RPL36AL, RPS3, RRAS, RRP8, RRP9, RSPH1, RSPH9, RSRC2, RTN2, RTP4, RXYLT1, S100A13, S100A8, SAFB, SAMD9L, SARAF, SCARF2, SCCPDH, SCGB1A1, SCHIP1, SCNN1A, SCNN1B, SCNN1G, SCOC, SCP2, SDF2, SDHAF4, SDHB, SDHC, SEMA3B, SEMA3E, SEMA3F, SEMA4F, SERINC2, SERINC3, SERPINA1, SERPINB2, SERPINB8, SERTAD1, SERTAD4, SESN1, SESTD1, SFRP4, SFT2D3, SFTPA1, SFTPB, SFTPC, SFXN3, SH2B3, SHFL, SHISA5, SHPRH, SIGMAR1, SIL1, SIRT1, SIRT2, SIRT5, SKAP2, SKIC3, SKIC8, SLAMF6, SLC11A1, SLC11A2, SLC15A2, SLC15A4, SLC16A12, SLC19A1, SLC1A5, SLC22A23, SLC22A3, SLC25A1, SLC25A19, SLC25A20, SLC25A25, SLC25A29, SLC25A35, SLC25A46, SLC26A9, SLC29A3, SLC2A8, SLC35B3, SLC37A4, SLC38A1, SLC38A10, SLC38A7, SLC39A3, SLC3A2, SLC43A3, SLC44A4, SLC46A3, SLC47A1, SLC4A2, SLC4A4, SLC5A8, SLC66A3, SLC6A14, SLC6A3, SLC6A6, SLC7A1, SLC7A5, SLCO2A1, SLCO4C1, SLX9, SMAD6, SMARCA1, SMARCA5, SMARCC1, SMARCD3, SMC2, SMC6, SMIM14, SMPD1, SMPDL3A, SMYD2, SNAPC3, SNRPB2, SNRPN, SNTN, SNURF, SNX14, SNX17, SNX19, SNX7, SOCS3, SOCS4, SOD2, SORL1, SORT1, SP110, SPACA9, SPAG1, SPARC, SPATA7, SPATS2, SPECC1L, SPHK1, SPHK2, SPIN1, SPMIP6, SPRY2, SRC, SRF, SRP14, SRPK1, SRR, SSBP2, SSH3, SSTR2, ST3GAL1, ST6GALNAC2, STAMBP, STARD4, STAT2, STC1, STK17B, STK38, STK39, STMN1, STN1, STOM, STRADA, STRADB, STX3, STX5, STX8, STXBP2, SUB1, SULF2, SULT1A1, SUMF1, SUMF2, SUMO1, SUMO2, SVBP, SYBU, SYPL1, SYTL1, TADA3, TAF1C, TAF1D, TAGLN, TANC1, TANGO2, TBC1D15, TBC1D19, TBCB, TCAF1, TCEAL8, TCF3, TCF7L1, TCIRG1, TCN2, TCTN3, TEAD3, TENT5A, TEX2, TEX264, TFB2M, TFDP2, TFPI, TGFB2, THADA, THNSL1, THOC5, THOC6, THRA, THTPA, THUMPD1, THYN1, TIA1, TIFA, TIMELESS, TIMM8B, TIMP2, TIMP3, TINAGL1, TIPARP, TLCD4, TLCD5, TLE3, TLE5, TM2D1, TM7SF2, TM9SF1, TMED1, TMED4, TMEM106B, TMEM106C, TMEM123, TMEM134, TMEM14A, TMEM150A, TMEM160, TMEM163, TMEM171, TMEM175, TMEM218, TMEM219, TMEM243, TMEM256, TMEM267, TMEM37, TMEM39A, TMEM50B, TMEM53, TMEM54, TMEM59L, TMEM67, TMEM86A, TMEM9, TMEM98, TMEM9B, TMT1A, TMTC4, TMUB2, TMX1, TNNC1, TOP1, TOR1AIP1, TOR1AIP2, TOR2A, TP53, TP53I13, TP53INP1, TPP1, TPPP3, TPST1, TRA2B, TRAP1, TRAPPC11, TRIB3, TRIM13, TRIM27, TRMT1, TRPM4, TRPT1, TSC2, TSC22D3, TSEN34, TSLIG2, TSLIG3A, TSPAN1, TSPAN12, TSPAN31, TSPAN6, TSPAN8, TSPYL2, TSPYL5, TST, TTC12, TTC13, TTC17, TTC8, TUBB, TUSC3, TXNDC9, TXNL4B, TXNRD1, TYRO3, TYROBP, UAP1, UBAC1, UBC, UBE2L3, UBL7, UBLCP1, UBR4, UBTD1, UCP2, UGCG, UGT1A6, UIMC1, UNC13D, UNC93B1, USF1, USP10, USP11, USP30, USP36, USP46, USP49, USP53, VAMP3, VAT1, VILL, VKORC1, VMA22, VPS13D, VPS16, VPS26B, VPS33A, VPS35, VPS35L, VPS36, VPS39, VPS45, VPS52, VSIG4, WDR41, WDR43, WDR54, WDR75, WDR91, WIPI2, WLS, WNK1, WNT7A, WNT7B, WTIP, WWC2, YIF1B, YOD1, YWHAB, ZBED5, ZBTB16, ZBTB21, ZBTB22, ZBTB38, ZBTB4, ZBTB43, ZC3H12A, ZC3H14, ZC3HAV1, ZCCHC12, ZCCHC8, ZCRB1, ZDHHC12, ZDHHC3, ZFAND1, ZFAND2A, ZFAND5, ZFP36, ZFP36L2, ZFP90, ZFYVE16, ZFYVE21, ZHX1, ZMYM2, ZMYM6, ZMYND15, ZNF189, ZNF22, ZNF260, ZNF287, ZNF296, ZNF32, ZNF358, ZNF444, ZNF579, ZNF598, ZNF629, ZNF654, ZNHIT6, ZSWIM3, ZXDB
